Paper: PMC6277407 (part 2 of 2)
Source: Rummagene, which extracts columns of genes from supplementary tables. Genes are given as human symbols even where the study used another organism, and not in the table's order.

Column: 12276_2018_179_MOESM5_ESM.xlsx-Sheet1-Supplementary_Table_S9_Number_of_genes_associated_with_hypomethylated_DMPs_from_RRBS_data
Caption: be divided into 503 hyper- (Supplementary Table S8) and 174 hypomethylated DMPs (Supplementary Table **S9**)  Supplementary Table S9
Genes (155): ACER1, ACTRT2, ADAM11, ADORA2A, AFAP1L1, AIPL1, AIRE, ALKAL1, AMZ1, ANKRD13A, AQP11, ARHGAP4, ASCL2, BAGE, BAGE3, BAGE4, BAGE5, BMP3, BTBD3, C11orf86, C12orf56, C1QTNF8, CACNA1F, CACNB2, CARHSP1, CBLN1, CCDC184, CCDC185, CDX1, CDX2, CELF2, CKB, COBL, COL16A1, COL18A1, COL20A1, CPLX2, CPXM2, CYB5R3, CYP4X1, DAW1, DBH, DMRTA2, DNMT3L, DPP10, EFS, EPS8L1, FGD5, FGF6, FIGNL1, FKBP4, FLT1, FOXD4, FOXI1, FOXQ1, FRAS1, FRMD1, GJB6, GPX3, GREM1, GRK1, GRTP1, H2AC25, H2BC26, HOXA1, HOXA11, HOXA4, HOXA9, HOXB8, HOXD1, HOXD11, HOXD8, HPCA, IFITM5, IGF2BP3, INPP5D, IPO7, KCNQ2, KIF4B, KLHL35, KRT9, KRTCAP3, LOXHD1, LRRC56, MAGEA12, MAMSTR, MAP7D2, ME1, MPV17L, MSLN, MTMR6, NAT16, NDUFS2, NEU1, NKX3-2, NKX6-3, NODAL, NOTUM, NR2F2, NRN1, ONECUT2, PARVA, PERM1, PHKA1, PITX3, PLA2G6, PLBD1, PLXDC2, PM20D1, POU4F1, PROCA1, PTPRN2, RAB37, SALL4, SECTM1, SFRP4, SHANK1, SLC26A5, SLC44A2, SLC46A3, SLC6A19, SLC7A10, SLC7A5, SLC9A3, SLCO6A1, SMOC2, SNX6, SNX9, SOHLH1, SOX30, SP9, SPMIP5, SPPL2A, SRMS, STK31, SULF2, SYT1, TCEA2, TMEM91, TRPM5, TVP23A, UBALD1, UPB1, USP2, USP8, VSTM5, VWA3B, WDR81, WNK2, WNT7A, ZNF354C, ZNF518B, ZNF80, ZPBP, ZYG11A

Column: 12276_2018_179_MOESM6_ESM.xlsx-Sheet1-Supplemental_Table_S11_Putative_identification_of_genes_linked_to_DMPs_from_combined_MBD-seq_and_RRBS_data
Caption: were classified as 514 early-onset and 2,521 GT-specific DMPs (Table S10 and Supplementary Table **S11**)  Supplementary Table S11
Genes (2383): A1BG, A2ML1, A4GALT, AARD, ABCA3, ABCC4, ABHD16A, ABHD16B, ABR, ABTB3, ACAD10, ACAN, ACE, ACER1, ACOT12, ACP2, ACP5, ACR, ACRBP, ACSL6, ACSS3, ACTBL2, ACTL7A, ACTL7B, ACTRT2, ACVRL1, ADAM11, ADAM12, ADAM19, ADAMTS1, ADAMTS10, ADAMTS13, ADAMTS14, ADAMTS16, ADAMTS18, ADAMTS19, ADAMTS2, ADAMTS20, ADAMTS3, ADAMTS5, ADAMTSL3, ADARB2, ADCY8, ADCYAP1, ADCYAP1R1, ADD2, ADGRA1, ADGRA2, ADGRG1, ADGRL2, ADORA2A, ADORA2B, ADPRHL1, ADRA1A, ADRB1, AFAP1L1, AFF3, AGAP2, AGPAT3, AHNAK, AIFM3, AIPL1, AIRE, AJAP1, AK5, AKAP10, AKR1B1, ALDH1A2, ALDH1A3, ALDH1L1, ALDH2, ALDH3A1, ALDH3B1, ALDH7A1, ALK, ALKAL1, ALKBH7, ALLC, ALOX12, ALOX12B, ALOX15, ALPK3, ALX1, ALX3, ALYREF, AMER2, AMPD3, AMPH, AMZ1, ANAPC11, ANGPT2, ANGPT4, ANGPTL2, ANK1, ANKFN1, ANKRD13A, ANKRD2, ANKRD30B, ANKRD30BL, ANKRD33B, ANKRD34B, ANKRD63, ANKRD7, ANKS1B, ANOS1, ANPEP, ANXA5, AOC2, AOX1, AP1G1, AP2A2, AP5S1, APCDD1L, APLNR, APOA5, APOBEC3A, APOBEC3G, AQP11, AR, ARC, ARHGAP20, ARHGAP22, ARHGAP4, ARHGAP40, ARHGAP6, ARHGDIA, ARHGEF10, ARHGEF18, ARHGEF25, ARHGEF4, ARHGEF40, ARHGEF7, ARK2C, ARL4D, ARL5C, ARL6IP4, ARMCX1, ARMCX4, ARPC2, ARSI, ARSJ, ARX, ASB2, ASB6, ASCL1, ASCL2, ASIC2, ASPG, ASTN2, ATAD5, ATM, ATP5F1D, ATP6V0A4, ATP6V0E2, ATP6V1G1, ATP8B2, ATP9B, AUTS2, AVP, B3GAT2, B3GNT4, B9D1, BAALC, BACE1, BAGE, BAGE3, BAGE4, BAGE5, BARHL1, BARHL2, BARX1, BASP1, BCAN, BCAR1, BCAT1, BCKDK, BCL2A1, BCORL1, BDNF, BEGAIN, BEND2, BEND4, BEND5, BEST1, BEST2, BEX4, BHLHE22, BHLHE23, BHMT2, BICC1, BIN2, BMP3, BMP6, BMP7, BMP8A, BMX, BNC1, BNC2, BNIP3, BOLL, BRAP, BRD1, BRF1, BRINP3, BRSK2, BSCL2, BTBD17, BTBD3, BTBD6, BTG4, BTNL9, C11orf86, C11orf87, C11orf96, C12orf42, C12orf56, C14orf39, C1QL2, C1QTNF1, C1QTNF8, C1QTNF9, C1S, C1orf162, C20orf204, C5orf47, C8orf34, C8orf48, C9orf153, C9orf50, CA10, CA3, CA4, CA6, CA8, CABP2, CABP4, CABYR, CACNA1B, CACNA1D, CACNA1E, CACNA1F, CACNA2D3, CACNB2, CACNG1, CACNG2, CADPS, CALCA, CALCB, CALCR, CALML3, CALML5, CALN1, CALY, CAMK4, CAMKK1, CAMP, CAND2, CAPN12, CARD9, CARHSP1, CASP14, CASP2, CASR, CATSPER2, CAV1, CAVIN3, CBFA2T3, CBLN1, CBLN4, CBS, CBX6, CCBE1, CCDC152, CCDC154, CCDC166, CCDC169, CCDC17, CCDC172, CCDC178, CCDC180, CCDC184, CCDC185, CCDC3, CCDC57, CCDC73, CCDC78, CCDC8, CCDC88B, CCDC9, CCER1, CCKAR, CCNA1, CCND3, CCT8L2, CD177, CD22, CD24, CD248, CD81, CD8A, CDC34, CDC42BPB, CDC50B, CDH11, CDH2, CDH22, CDH26, CDH4, CDH7, CDH8, CDHR4, CDIP1, CDO1, CDX1, CDX2, CDYL, CEACAM5, CELF2, CELF4, CELSR1, CELSR3, CEP15, CERS1, CES1, CFAP100, CFAP410, CFAP46, CFAP47, CFAP91, CFAP95, CGREF1, CH25H, CHAC1, CHAD, CHAT, CHFR, CHN2, CHPF2, CHRDL1, CHRM2, CHRM4, CHRNA3, CHST14, CHST2, CHST5, CHST8, CIAO3, CIB3, CIDEB, CILP, CIMIP2A, CIMIP2B, CKB, CKMT2, CLC, CLDN10, CLDN14, CLDN15, CLDN23, CLDN3, CLDN4, CLDN9, CLEC14A, CLEC4G, CLIC6, CLIP3, CLIP4, CLVS2, CLXN, CMAS, CMTM8, CNGA3, CNIH3, CNKSR2, CNMD, CNNM1, CNNM4, CNRIP1, CNTLN, CNTN4, CNTNAP5, COBL, COIL, COL14A1, COL15A1, COL16A1, COL18A1, COL20A1, COL23A1, COL24A1, COL25A1, COL26A1, COL2A1, COL4A1, COL4A2, COL5A1, COL6A2, COL7A1, COL8A1, COL9A1, COLEC11, COLEC12, COMP, CORO1B, CORO2B, COX7A1, CPA2, CPAMD8, CPEB1, CPED1, CPLX2, CPLX3, CPNE6, CPNE8, CPT1B, CPXM2, CR1L, CREBBP, CRHBP, CRHR2, CRMP1, CRTAC1, CRX, CRYGD, CRYL1, CSNK2A3, CST11, CST3, CST6, CST7, CT47B1, CTDSPL, CTNNBIP1, CTNND2, CTSG, CUX2, CWH43, CX3CL1, CXCL14, CXCR5, CYB5R3, CYBC1, CYFIP1, CYGB, CYP11A1, CYP24A1, CYP26C1, CYP2E1, CYP4X1, CYP7B1, CYREN, CYTH4, DAAM2, DAB1, DACH2, DAGLA, DAGLB, DAW1, DAZL, DBH, DBX2, DCAF12L1, DCAF12L2, DCAF8L1, DCC, DCDC2, DCHS2, DCLK1, DCXR, DDC, DDI1, DDI2, DDIT4L, DDX25, DDX51, DEPP1, DERL3, DEUP1, DGKD, DGKH, DGKI, DGKK, DGKZ, DHX38, DIO3, DIPK1C, DIS3L2, DKK2, DKK3, DLEU7, DLG3, DLGAP1, DLGAP4, DLX1, DLX4, DLX5, DMGDH, DMKN, DMRT1, DMRT3, DMRTA1, DMRTA2, DMRTB1, DNAH11, DND1, DNHD1, DNM1L, DNM3, DNMT3L, DOCK10, DOK3, DOK5, DOK6, DOLPP1, DPEP1, DPP10, DPP6, DPP7, DPPA5, DPY19L2, DPYSL3, DPYSL4, DRAXIN, DRC11, DRD1, DRD4, DSCAM, DSCAML1, DSG2, DTX1, DTX2, DUSP21, DUSP22, DUSP29, DYDC1, DYDC2, DYNLT5, DZIP1, EBF2, ECEL1, ECH1, ECHDC3, ECRG4, EDIL3, EDNRA, EDNRB, EEF1G, EEF2, EEPD1, EFCC1, EFEMP1, EFHD1, EFNA4, EFS, EGFL7, EGFLAM, EGR3, EGR4, EID3, EIF3J, EIF4E1B, EIF4E3, EIF5, ELAVL2, ELAVL3, ELAVL4, ELFN2, ELMO1, ELOVL2, ELOVL4, EMILIN2, EMILIN3, EML1, EMX2, EPDR1, EPHA4, EPHA5, EPHA6, EPHA7, EPHB4, EPHX3, EPPK1, ERBB4, ERC2, EREG, ESM1, ESR1, ESRRG, ESX1, ETFB, EVC, EVC2, EVX2, EXOC3L2, EXOC3L4, EXOSC6, EXTL1, EYA2, EYA4, F2, FAAH, FAAP20, FADS3, FAM107A, FAM110B, FAM120B, FAM131C, FAM133B, FAM135B, FAM151A, FAM162B, FAM167A, FAM174C, FAM178B, FAM180B, FAM181B, FAM193A, FAM209A, FAM20A, FAM217A, FAM228A, FAM24B, FAM43B, FAM50B, FAM9C, FANK1, FASTK, FAT4, FAXC, FBF1, FBLIM1, FBLL1, FBLN1, FBN1, FBN2, FBRS, FBXO21, FBXO31, FBXO41, FCER1G, FCER2, FCHO1, FDX2, FDXR, FERMT3, FEZ2, FEZF2, FGD1, FGD3, FGD5, FGF1, FGF11, FGF12, FGF13, FGF14, FGF2, FGF22, FGF4, FGF5, FGF6, FGF8, FGFR2, FHIP2B, FHL1, FIGLA, FIGN, FIGNL1, FKBP4, FLI1, FLRT2, FLT1, FLT3, FLT4, FMN2, FN3K, FNDC1, FNDC10, FOXB1, FOXB2, FOXC2, FOXD4, FOXE1, FOXG1, FOXI1, FOXI2, FOXI3, FOXJ1, FOXK2, FOXL1, FOXL2, FOXL2NB, FOXN4, FOXQ1, FOXR1, FRAS1, FREM2, FREM3, FRG1, FRG2C, FRMD1, FRMD4A, FRMPD4, FRRS1L, FRZB, FSTL1, FSTL4, FTHL17, FTO, FTSJ1, FUT7, FUT9, FXYD7, FYB2, FZD10, FZD2, FZD7, FZD9, GABARAP, GABPB2, GABRA5, GABRB3, GABRG3, GABRQ, GAD2, GAL, GALC, GALNT13, GALNT17, GALNT8, GALNT9, GALNTL6, GALP, GALR1, GALR3, GAS6, GAS7, GATA3, GATM, GBGT1, GCK, GCM2, GCNA, GCNT7, GDAP1L1, GDF1, GDF10, GDF6, GDF7, GDNF, GFI1, GFPT2, GFRA1, GFRA2, GFRA4, GGACT, GGT1, GGTLC1, GHRL, GHSR, GINS2, GIPC3, GJA9, GJB3, GJD2, GJD3, GLB1L3, GLIS2, GLRB, GLT1D1, GMEB1, GMPPB, GNAO1, GNAS, GNAT1, GNB1, GNG4, GNMT, GP5, GPC3, GPC5, GPC6, GPER1, GPHA2, GPI, GPIHBP1, GPLD1, GPR101, GPR12, GPR137, GPR139, GPR143, GPR146, GPR149, GPR158, GPR179, GPR19, GPR20, GPR21, GPR25, GPR26, GPR27, GPR37, GPR39, GPR50, GPR6, GPR75, GPR75-ASB3, GPR84, GPRASP1, GPRASP3, GPRIN2, GPS1, GPSM1, GPT, GPX3, GPX7, GRAMD4, GREM1, GREP1, GRIA1, GRIA2, GRIA4, GRID1, GRIK1, GRIK2, GRIK3, GRIK4, GRIN1, GRIN2D, GRK1, GRM1, GRM2, GRM6, GRM7, GRTP1, GSC2, GSDMD, GSG1L, GSPT1, GSTM2, GSTM3, GSTO1, GSX1, GTSF1L, GUCA1B, GUCA2B, GUCY1A2, GUCY1B1, GYPC, H1-7, H2AC1, H2AC25, H2BC1, H2BC26, H2BC3, H3C3, H3C6, H4C4, H4C6, HACD4, HAMP, HCAR2, HCAR3, HCN1, HCN4, HDAC10, HDAC9, HDGFL1, HDGFL3, HECW1, HELT, HELZ2, HHIP, HLA-DPA1, HLA-DQB2, HLX, HMGCLL1, HMGCS1, HMHB1, HMX3, HNF4A, HOMER2, HOPX, HORMAD1, HORMAD2, HOXA1, HOXA10, HOXA11, HOXA2, HOXA4, HOXA5, HOXA6, HOXA9, HOXB1, HOXB2, HOXB4, HOXB5, HOXB6, HOXB8, HOXC10, HOXC13, HOXC4, HOXC9, HOXD1, HOXD10, HOXD11, HOXD12, HOXD3, HOXD4, HOXD8, HOXD9, HPCA, HRH2, HS3ST1, HS3ST2, HS3ST3A1, HS3ST6, HSD17B1, HSF2BP, HSF4, HSF5, HSPA12B, HSPA2, HSPA9, HSPB6, HTR1A, HTR1B, HTR2C, HTR3A, HTRA3, HTRA4, HUS1B, HYLS1, HYOU1, HYPK, ID4, IFFO1, IFITM3, IFITM5, IFNGR1, IFNL1, IFNLR1, IFT52, IGDCC4, IGF2, IGF2BP3, IGFBP3, IGFBP5, IGSF21, IKBKG, IL12RB1, IL16, IL19, IL1RAPL2, IL22, IL32, IL40, INA, INO80C, INPP5B, INPP5D, INPP5K, INTS15, IP6K3, IPO7, IQSEC1, IQSEC3, IRAK1, IRAK2, IRAK3, IRF2BP1, IRF4, IRS1, IRS4, IRX1, IRX2, IRX3, IRX4, IRX5, ISL1, ISM1, ISOC2, ISYNA1, ITGA4, ITGA8, ITGAD, ITGAL, ITGB2, ITGB4, ITIH5, ITM2C, ITPRIP, IZUMO1, JAKMIP1, JAM2, JAM3, JMJD8, JPH3, KANK1, KANK2, KANK3, KAZALD1, KAZN, KBTBD7, KCNA1, KCNA10, KCNA3, KCNA5, KCNA6, KCNA7, KCNAB1, KCNAB2, KCNB1, KCNB2, KCNC1, KCNC4, KCND2, KCNE2, KCNE5, KCNF1, KCNG3, KCNH2, KCNH5, KCNIP1, KCNIP4, KCNJ11, KCNJ12, KCNJ16, KCNJ18, KCNJ4, KCNJ6, KCNK12, KCNK15, KCNK3, KCNK9, KCNMA1, KCNN2, KCNN3, KCNQ2, KCNQ5, KCNT1, KCNV1, KCNV2, KCTD8, KDM4E, KDM8, KDR, KHDC1, KHDRBS2, KIAA0930, KIAA1210, KIAA1217, KIF1A, KIF4B, KIF5C, KIF7, KISS1, KIT, KLF12, KLF17, KLHDC8A, KLHL29, KLHL34, KLHL35, KLHL38, KLHL40, KLK12, KLK2, KLK9, KLKB1, KLRF2, KRABD3, KRT1, KRT31, KRT38, KRT72, KRT73, KRT80, KRT83, KRT86, KRT9, KRTAP10-1, KRTAP10-3, KRTAP10-5, KRTAP10-9, KRTAP12-1, KRTAP12-4, KRTAP26-1, KRTAP5-3, KRTCAP3, KRTDAP, L1TD1, L3MBTL1, LAIR2, LAMA1, LAMA3, LAMB1, LATS2, LAYN, LBX1, LCAT, LCP2, LDLRAD4, LEPR, LFNG, LGALS13, LGI3, LGI4, LHCGR, LHFPL3, LHX2, LHX3, LHX4, LHX5, LHX6, LHX8, LIF, LIFR, LIG4, LILRA4, LILRB1, LILRB2, LILRB5, LIME1, LIN28A, LINGO2, LIPG, LKAAEAR1, LMF1, LMO1, LMX1A, LMX1B, LONRF2, LOXHD1, LOXL4, LPAR3, LPXN, LRFN1, LRFN4, LRFN5, LRRC14B, LRRC2, LRRC25, LRRC30, LRRC38, LRRC3B, LRRC4, LRRC49, LRRC56, LRRN1, LRRTM1, LRTM1, LRTM2, LSMEM2, LSP1, LTB4R, LTB4R2, LTBP2, LTBR, LTF, LUZP2, LUZP4, LVRN, LY6E, LY6K, LY9, LYG2, LYNX1, LYPD1, LZTR1, MAB21L1, MAB21L3, MACF1, MACROH2A1, MACROH2A2, MAD2L2, MAFG, MAGEA1, MAGEA12, MAGEB10, MAGEL2, MAGI2, MAL, MALL, MAMDC2, MAMSTR, MAP1LC3B, MAP3K13, MAP6, MAP7D2, MAP9, MAPK11, MAPK8IP1, MAST2, MATCAP2, MATR3, MC4R, MCC, MCEMP1, MCF2L, MCM10, MCM7, MCOLN1, MCTS2, MDC1, MDFI, MDFIC, MDGA2, MDK, ME1, MED15, MED18, MEIOC, MEIS2, MEOX2, MEPCE, MEST, MEX3B, MFAP4, MFSD12, MFSD2B, MGARP, MGAT3, MGAT4B, MGAT5B, MIER2, MKX, MLF1, MLNR, MMD2, MMP11, MMP16, MMP2, MMP21, MMP23B, MOB3A, MOS, MOXD1, MPIG6B, MPPED1, MPPED2, MPV17L, MRC2, MRGPRE, MRPL15, MRPL28, MS4A10, MSC, MSGN1, MSLN, MSN, MSRA, MST1R, MSX1, MT1B, MTCL2, MTMR6, MTNR1A, MTNR1B, MUC1, MUC17, MUC5B, MYADML2, MYF6, MYL10, MYL2, MYL7, MYO15A, MYO15B, MYO3A, MYOD1, MYOM2, MYORG, MZF1, NAA60, NADK, NALCN, NALF2, NAPRT, NARS1, NAT14, NAT16, NBEA, NCAM1, NCAM2, NCAPD3, NDN, NDNF, NDRG4, NDUFA13, NDUFA3, NDUFAB1, NDUFS2, NEFM, NEK6, NEU1, NEU4, NEURL1B, NEUROG1, NEUROG3, NEXMIF, NFATC1, NFKB2, NGF, NGFR, NICOL1, NID1, NID2, NIM1K, NIT1, NKAIN4, NKX2-1, NKX2-2, NKX2-3, NKX2-4, NKX2-5, NKX3-2, NKX6-1, NKX6-2, NKX6-3, NLGN1, NLGN4X, NLRC3, NLRP11, NLRP4, NME3, NMNAT2, NOC4L, NODAL, NOL4, NOM1, NOS1, NOTO, NOTUM, NOVA2, NOX5, NOXO1, NPAS4, NPAT, NPBWR1, NPC1L1, NPR3, NPTX1, NPTX2, NPY, NPY1R, NPY5R, NR0B1, NR1H3, NR2E1, NR2E3, NR5A1, NRBP2, NRCAM, NRG1, NRG3, NRIP3, NRK, NRN1, NRXN1, NRXN2, NSD2, NSMF, NSUN7, NT5DC3, NTF3, NTM, NTMT1, NTN1, NTNG1, NTRK1, NTRK2, NTRK3, NTSR1, NUAK1, NUCB1, NUDT10, NUDT11, NUDT18, NUDT9, NUP50, NWD2, NXNL2, NXPH1, NXPH2, OBP2A, OC90, OCSTAMP, ODAD2, ODAD3, ODAD4, OGFRL1, OLIG1, OLIG2, OMP, ONECUT1, ONECUT2, OPCML, OPLAH, OPN1SW, OPRL1, OR11L1, OR1C1, OR2C3, OR2L13, OR2M5, OR2T11, OR4D11, OR4D6, OR51B2, OR52J3, OR52M1, OR5AR1, OR6B2, OR6N1, OR7A5, OR7C2, OSBPL11, OSBPL2, OSBPL5, OSMR, OTOP1, OTX2, OVCA2, OXER1, P2RX2, P2RY11, P2RY4, P3H2, P4HA3, P4HB, PABPC5, PABPN1L, PACSIN2, PADI1, PAFAH1B3, PAK6, PALM, PALM2AKAP2, PANX2, PAPLN, PAPOLB, PAQR5, PAQR9, PARM1, PARVA, PARVB, PARVG, PAX2, PAX3, PAX7, PAX8, PAX9, PBX4, PC, PCARE, PCDH10, PCDH11X, PCDH17, PCDH19, PCDH8, PCDH9, PCDHA12, PCDHA4, PCDHA8, PCDHAC1, PCDHAC2, PCDHB15, PCDHB2, PCDHGA10, PCDHGA11, PCDHGA2, PCDHGA5, PCDHGA7, PCDHGA9, PCDHGB7, PCDHGC4, PCMTD2, PCP4, PDE10A, PDE11A, PDE1C, PDE4A, PDE4B, PDE4C, PDE4D, PDE4DIP, PDE6G, PDE8B, PDE9A, PDGFB, PDGFC, PDGFD, PDZD4, PDZRN3, PDZRN4, PEG3, PENK, PER1, PER3, PERM1, PEX14, PEX5L, PFDN2, PFN3, PGBD5, PGCKA1, PGPEP1L, PGR, PHACTR3, PHF11, PHF21B, PHKA1, PHOX2A, PHYHIPL, PIEZO2, PIK3R1, PIK3R5, PIM3, PITPNM2, PITX2, PITX3, PIWIL2, PKD2L1, PKIA, PKP1, PLA2G6, PLAAT1, PLAGL1, PLBD1, PLCB1, PLCH2, PLCXD3, PLD5, PLEC, PLEKHO2, PLIN4, PLIN5, PLPPR1, PLPPR2, PLPPR5, PLSCR2, PLXDC2, PLXNA1, PLXNA4, PLXND1, PM20D1, PNMA8A, PNMA8B, PNOC, PNPLA5, PODN, POMT1, PON1, POPDC1, POPDC2, POTEA, POTEB, POTEC, POTEH, POU3F2, POU3F4, POU4F1, POU4F2, POU4F3, POU5F1B, PPBP, PPCS, PPIA, PPP1R14A, PPP1R14D, PPP1R16A, PPP1R16B, PPP1R27, PPP1R3G, PPP2R2C, PRAME, PRAMEF12, PRAMEF2, PRCD, PRDM12, PRDM14, PRDM5, PRDM6, PRDM8, PRDX1, PREX1, PREX2, PRF1, PRIMA1, PRKACB, PRKAR1B, PRKCSH, PRKCZ, PRKD1, PRKD3, PRM3, PROB1, PROCA1, PRODH2, PROM2, PROSER3, PRP4K, PRPF6, PRPH, PRR14, PRR18, PRR19, PRR21, PRR22, PRR23A, PRR23B, PRR23C, PRRG3, PRRT3, PRSS53, PRSS55, PRUNE2, PSCA, PSG11, PSMD12, PSTPIP1, PTBP1, PTCHD1, PTCHD3, PTCHD4, PTF1A, PTGDR, PTGER2, PTGER3, PTH2R, PTHLH, PTP4A3, PTPN13, PTPRA, PTPRCAP, PTPRM, PTPRN2, PTPRO, PTPRS, PTPRT, PTPRU, PVALB, PWWP2B, PXDN, PYGL, QKI, QRFP, QRFPR, QRICH2, R3HDM4, R3HDML, RAB11FIP3, RAB11FIP4, RAB14, RAB32, RAB34, RAB39B, RAB40AL, RAB4A, RAB5C, RAB6C, RAC3, RAD52, RAD9A, RADIL, RALGDS, RALGPS1, RALYL, RAMP1, RAMP3, RAN, RANBP1, RANBP2, RAPGEF3, RAPGEFL1, RARRES1, RARRES2, RASGEF1C, RASGRF1, RASGRF2, RASGRP2, RASL12, RASSF2, RAVER1, RAX, RBAK, RBAK-RBAKDN, RBBP6, RBFA, RBFOX1, RBFOX3, RBM38, RBM47, RBM8A, RBMXL2, RBMXL3, RBMY1F, RBPJL, RCCD1, RCN3, RDH16, REC8, RELN, RENBP, RFNG, RFX8, RGPD3, RGPD8, RGS11, RGS12, RGS17, RGS19, RGS20, RGS22, RGS6, RHBDF2, RHBDL1, RHBDL3, RIC3, RIMS1, RIMS4, RIN2, RIN3, RIPK1, RIPK3, RIPOR2, RIPPLY2, RNASE13, RNF112, RNF113B, RNF130, RNF150, RNF152, RNF175, RNF212, RNF223, RNF26, RNF32, ROR2, RORA, RP1L1, RPA4, RPAP3, RPGRIP1L, RPL22L1, RPL39L, RPLP2, RPRML, RPS10, RPS10-NUDT3, RPS4Y2, RPS8, RRP1B, RSPH6A, RSPH9, RSPO2, RSPO3, RTEL1, RTL1, RTL4, RTN4R, RTN4RL1, RTP3, RUBCN, RUFY4, RUNX1T1, RUSC1, RUSC2, RXFP3, RXFP4, RYBP, RYR2, RYR3, S100A7A, SACK1A, SACK1C, SALL1, SALL3, SALL4, SARM1, SASH3, SATB2, SBSPON, SCGB1C1, SCGB3A1, SCIN, SCN8A, SCNN1A, SCNN1B, SCRN1, SCUBE1, SDC2, SDC3, SDK1, SDK2, SDSL, SEC14L4, SEC14L6, SEC31B, SECTM1, SELENOV, SEMA5B, SEPSECS, SEPTIN3, SERPINB5, SEZ6, SEZ6L, SFMBT2, SFRP1, SFRP4, SFXN4, SGCZ, SH2B2, SH2D4A, SH3GL2, SH3GL3, SH3RF3, SH3TC1, SHANK1, SHANK2, SHC3, SHCBP1L, SHISA2, SHISA6, SHISA8, SHISA9, SHISAL1, SHISAL2B, SHROOM1, SHROOM2, SIAH1, SIGIRR, SIGLEC1, SIGLEC6, SIGLEC7, SIK1, SIM1, SIPA1, SIX1, SIX3, SIX6, SKAP1, SLAIN1, SLC10A4, SLC12A3, SLC12A4, SLC12A5, SLC13A3, SLC13A5, SLC15A3, SLC18A3, SLC1A5, SLC20A1, SLC22A11, SLC22A16, SLC23A3, SLC24A3, SLC25A2, SLC25A25, SLC26A5, SLC27A3, SLC27A4, SLC27A6, SLC2A10, SLC2A14, SLC2A4RG, SLC2A9, SLC30A3, SLC30A8, SLC32A1, SLC34A3, SLC35C1, SLC35D3, SLC35F1, SLC35F3, SLC35F4, SLC35G3, SLC36A4, SLC38A9, SLC39A13, SLC43A3, SLC46A2, SLC46A3, SLC47A1, SLC47A2, SLC48A1, SLC4A2, SLC4A3, SLC52A3, SLC5A1, SLC5A10, SLC5A8, SLC6A1, SLC6A15, SLC6A17, SLC6A19, SLC6A2, SLC6A20, SLC6A3, SLC6A5, SLC6A7, SLC7A10, SLC7A14, SLC7A5, SLC8A3, SLC9A3, SLCO4A1, SLCO4C1, SLCO6A1, SLFN12, SLFN12L, SLFN13, SLIT2, SLIT3, SLITRK2, SLITRK4, SLITRK5, SLURP1, SMAD3, SMARCA4, SMIM11, SMIM21, SMIM43, SMIM45, SMIM5, SMOC1, SMOC2, SMPD3, SMTN, SMTNL2, SMYD1, SNAI3, SNAP25, SNAP47, SNAP91, SNCB, SNRPN, SNTG1, SNTG2, SNURF, SNX32, SNX6, SNX9, SOAT2, SOCS3, SOHLH1, SORCS1, SORCS2, SORCS3, SOX1, SOX11, SOX14, SOX15, SOX17, SOX18, SOX21, SOX3, SOX30, SOX5, SOX7, SOX8, SP9, SPAG16, SPAG6, SPANXN2, SPART, SPATA31E1, SPATA32, SPATS1, SPDEF, SPDYE4, SPECC1, SPEM1, SPEM2, SPESP1, SPIDR, SPIRE1, SPMAP1, SPMIP5, SPMIP6, SPOCK1, SPOCK3, SPON2, SPPL2A, SPSB4, SRD5A2, SRF, SRMS, SRP19, SRPRB, SRRM2, SRRM4, SRRM5, SSBP3, SSH1, SSTR2, SSTR4, ST6GAL1, ST6GAL2, ST6GALNAC5, ST8SIA1, ST8SIA2, ST8SIA3, ST8SIA5, STAC2, STARD3, STK31, STK32B, STMN2, STMP1, STOM, STOX2, STPG3, SUCLA2, SULF2, SUMO3, SUN1, SUPT20HL2, SURF6, SUSD1, SUSD5, SV2B, SVEP1, SYCP2L, SYCP3, SYN2, SYNDIG1, SYNDIG1L, SYNE3, SYNPR, SYT10, SYT14, SYT15, SYT17, SYT2, SYT3, SYT6, SYT9, TAC1, TAC4, TACC2, TACR3, TAF1, TAF1L, TAFA2, TAFA4, TAFA5, TAMALIN, TAP1, TAP2, TAS1R1, TAS1R3, TBC1D1, TBC1D12, TBC1D9B, TBCB, TBR1, TBX15, TBX18, TBX2, TBX20, TBX21, TBX4, TBX5, TBXT, TC2N, TCAF1, TCEA2, TCEAL2, TCERG1L, TCF15, TCF24, TCF4, TCF7L1, TCIRG1, TCP10L, TDRD6, TDRP, TEAD1, TEKT4, TENM4, TEPSIN, TERT, TET1, TEX26, TEX29, TEX36, TEX44, TFAP2A, TFAP2C, TFDP1, TFPI2, TGFB3, TGM6, THAP10, THBD, THBS2, THBS4, THEM5, THPO, TIAM1, TIFA, TIGD7, TJP2, TLCD4, TLE6, TLR9, TLX2, TLX3, TM4SF19, TM6SF1, TMC2, TMEFF2, TMEM108, TMEM119, TMEM130, TMEM132E, TMEM161B, TMEM163, TMEM171, TMEM178A, TMEM179, TMEM18, TMEM196, TMEM215, TMEM216, TMEM219, TMEM233, TMEM235, TMEM240, TMEM255A, TMEM26, TMEM268, TMEM272, TMEM88, TMEM89, TMEM94, TMEM95, TMPRSS3, TMTC1, TNFAIP2, TNFRSF10C, TNFRSF13B, TNFRSF19, TNFRSF25, TNFRSF4, TNFRSF6B, TNFRSF8, TNFSF11, TNFSF8, TNFSF9, TNNI2, TNNT3, TNPO2, TNS4, TOMM40, TOP1MT, TOP6BL, TP53AIP1, TP73, TPM1, TPSAB1, TPST1, TPTE, TRABD, TRAF1, TRAF5, TRARG1, TREX2, TRH, TRHDE, TRIL, TRIM15, TRIM58, TRIM59, TRIM65, TRIM66, TRIM67, TRIM71, TRIM9, TRIML2, TRMT2A, TRO, TRPC4, TRPC5, TRPC6, TRPM5, TRPV3, TSLIG3B, TSLP, TSPAN11, TSPAN31, TSPYL5, TSSC4, TSSK6, TTBK1, TTC28, TTC34, TTC7B, TTLL10, TTLL2, TUB, TUBA3E, TUBB4A, TUBGCP2, TULP2, TVP23A, TWIST1, TXNL4B, TYSND1, UBALD1, UBASH3A, UBXN1, UBXN6, UCN, UFC1, UFSP1, UHRF1, UHRF2, ULBP1, UMODL1, UNC13C, UNC13D, UNC5C, UNC5D, UNC80, UNCX, UPB1, URB1, USP17L7, USP2, USP22, USP29, USP50, USP6, USP8, UTF1, UTS2R, VAT1L, VAV1, VAX2, VCAN, VEGFC, VGLL2, VGLL3, VIPR2, VLDLR, VMO1, VPS26B, VPS33B, VSIG10L, VSIG8, VSNL1, VSTM2B, VSTM2L, VSTM5, VSX1, VTN, VWA1, VWA3B, VWA5B1, VWA7, VWC2, WBP2NL, WDR72, WDR86, WDR97, WFDC1, WHR1, WHRN, WIPI2, WIZ, WNK2, WNT10A, WNT11, WNT7A, WT1, WTIP, XKR4, XKR7, XYLT2, YIF1A, YPEL1, YY2, ZACN, ZBTB16, ZCWPW1, ZDBF2, ZDHHC22, ZEB1, ZFAT, ZFHX4, ZFP28, ZFP30, ZFP42, ZFP82, ZFPM2, ZFR2, ZFYVE28, ZIC1, ZIC3, ZIC4, ZIM2, ZMAT4, ZMYND12, ZNF132, ZNF135, ZNF154, ZNF177, ZNF200, ZNF215, ZNF217, ZNF236, ZNF256, ZNF276, ZNF331, ZNF334, ZNF347, ZNF354C, ZNF365, ZNF382, ZNF394, ZNF418, ZNF426, ZNF454, ZNF470, ZNF471, ZNF506, ZNF510, ZNF518B, ZNF526, ZNF528, ZNF529, ZNF543, ZNF551, ZNF564, ZNF568, ZNF569, ZNF570, ZNF574, ZNF595, ZNF597, ZNF600, ZNF606, ZNF610, ZNF626, ZNF655, ZNF667, ZNF671, ZNF677, ZNF696, ZNF707, ZNF71, ZNF710, ZNF718, ZNF729, ZNF749, ZNF750, ZNF75A, ZNF768, ZNF793, ZNF80, ZNF804A, ZNF804B, ZNF813, ZNF814, ZNF829, ZNF831, ZNF865, ZNF875, ZNF90, ZNF99, ZP4, ZPBP, ZPBP2, ZRANB2, ZSCAN10, ZSCAN12, ZSCAN18, ZSCAN23, ZSWIM2, ZYG11A

Column: 12276_2018_179_MOESM1_ESM.docx-6-Target
Caption: and clinical tissues as previously described20. The primer sequences are listed in Supplementary Table **S12**  Supplementary material
Genes (16): ADCYAP1R1, APLNR, CALCR, DRD4, GALR1, GHSR, MTNR1B, NPY1R, NPY5R, NTSR1, PTGDR, PTGER2, PTGER3, SSTR2, SSTR4, VIPR2
